Gene lists read by software from the paper's tables and supplementary files (Rummagene). Names were converted to human gene symbols, whatever the organism studied; row order is not kept.

Genes (173): PREPL, ATP5MF-PTCD1, FASTKD4, HIBCH, METTL8, MFN2, SUGCT, ALDH1L1, TWNK, TOP1MT, OPA1, CKMT1B, BCL2L10, CLPB, ECI2, PTCD3, MRPL10, ACOT7, PDHX, NSUN3, AGPAT4, MRPL48, TIMM44, CS, CPS1, CHCHD7, TACO1, APOO, ATP5F1B, MRPS28, CPOX, OGDH, MTG2, PRDX2, ABCA9, MISO1, MTFR1, MRPL42, MTO1, HSPD1, FDXR, OXR1, UCP1, COX5A, NSUN4, STARD7, HSPE1, MTG1, CRY1, DHX30, MRPL41, SCO1, LACTB2, PYCR2, ALDH5A1, MIGA2, CCDC127, PTCD1, C6orf136, TRAP1, TIMM50, GARS1, NNT, TMEM126A, CA5B, GFM1, PLSCR3, MTHFD1L, MCL1, FASTKD3, THG1L, MRPS26, MRPS35, SHMT2, QTRT1, PRIMPOL, ALDH4A1, PNPLA8, ACADL, ATP5PB, SLC25A12, BCO2, CASP8, SIRT3, BAX, PHB1, OXA1L, COA6, TXNRD1, NDUFA2, MTIF2, GFM2, SDHC, WARS2, MRPS21, ACLY, CROT, ABCB10, SLC25A51, NDUFA5, BCL2A1, SUPV3L1, VPS13D, TRUB2, MRPS7, SLC25A39, DNA2, SFXN1, HDHD3, LYPLAL1, PNPT1, GLOD4, GUF1, METTL5, USP30, MCRIP2, IARS2, DNAJA3, MCU, GPAT2, MDH2, GSR, IDH2, IDI1, SUOX, IDE, PCCB, COX7B2, SND1, AIFM1, ARMCX3, LONP1, LETM1, ACADVL, IMMT, ATP5MK, ARMCX2, DNM1L, UQCRB, CMPK2, GSTK1, AKR7A2, OPA3, SETD9, ACACA, TIMCC, CYC1, FASTK, TFAM, SUCLG1, ATP5PD, TARS2, PISD, NDUFAF6, PPA2, POLQ, ATP5F1E, LIG3, FAM162A, DAP3, MRPS31, MRPL52, SLC25A20, COASY, HSPA9, TIMM10, ALDH1L2, GRPEL1, NAXD, HIBADH, VARS2, MRPS15, EXOG
Column: SC-017-D6SC00098C-s001.xlsx-Figure_2-Unnamed_2

Paper: PMC13037642
